Source: Rummagene, which extracts columns of genes from supplementary tables. Genes are given as human symbols even where the study used another organism, and not in the table's order.

Genes (26): SSTR1 USP40 CACNA2D2 EIF4EBP3 EDEM3 HOXA11 IFFO1 NKIRAS2 TIMM50 CIMAP3 CPLANE2 DLGAP4 KIN ASAH1 LSM10 CACNA2D3 ZNF91 BCL11B MSL3 CLEC11A XAB2 MED21 POLD3 UTS2B FBXO16 PICK1
Column: pbio.1002282.s009.docx-0-Upregulated_genes_in_the_PFC_of
Caption: study identified 231 down-regulated and 42 up-regulated genes in the PFC of PTSD subjects (**S2 Table**)  Whole-genome expression analysis of human postmortem PFC.Complete list of up- and down-regulated genes after FDR adjustment for p-values. Healthy controls, n = 5; PTSD patients, n = 6.(DOCX)  Click here for additional data file

Genes (180): DYSF RAB8A GLI3 NUP88 DLK2 RAB41 GAB3 GUCA2A C2orf15 SASH1 SERPINA12 WRAP73 ATAT1 IFNA6 VANGL2 TPST1 POLR3A ODAD2 HELB SMIM3 NDRG1 POU3F4 RASAL1 ZFP37 FOXN2 DTX2 TMPRSS11A PRELID3A LZTS2 CYBRD1 CNGA2 CLMN TSTD2 MYLK UPF3B ZNF554 EMC2 ERMN GAL ABCA2 SLC17A8 PLAAT3 HEY2 LSR TTYH2 ANKRD27 CPEB3 TF KRT71 ZNF77 SURF4 PHLDA3 OPALIN INTS7 BARD1 PDIA4 CMTM2 SLC25A24 DNAH1 NIPA1 PLPP1 PCBP4 FNBP4 ZCCHC24 FXYD4 LANCL2 CABS1 ST18 FAM171B DAOA CCL19 FEZ1 SGK1 AQP1 FAM177A1 BHMT2 CDK5RAP2 DUSP10 EGR2 TAF1A SCD CAPN3 ALDH9A1 STXBP3 FBXO9 FLII CPSF3 CXCL2 NOTCH4 NR4A3 TMEM186 AKIRIN1 CDC42SE1 SPTLC2 VCAN OSTN JAM3 PAPPA2 NEK11 GPC3 BOLA3 PRAME USP51 MAPK1IP1L SETDB2 PTP4A2 MYCT1 SEMA3B NKX2-2 MOB1B HOOK2 RNF103 ASXL1 TMED7 COL3A1 GMEB2 ZNF92 POLD4 DNMBP EPS8L1 KCNK10 CSMD1 PPAT ARHGEF7 ELF5 ZNF490 ALMS1 HOXD3 KDM3B KRT79 NEDD9 GOLGA7 ADAM21 SYNGR2 SLC15A2 HADHB RNF138 MAP7 MMD KRTAP13-3 POLN RBPMS2 RALGDS GAB2 FA2H HSPA2 LAMP2 RDH10 NLRP8 EXTL2 H2AJ SLC5A11 PI16 PICALM CSNK2A3 LIPT1 RARS2 GATM BMX SMARCE1 FOXJ2 C1orf87 UBE2J1 HNRNPLL CNKSR3 PLLP CLIP4 GAL3ST1 LIN52 MT2A DSC3 SCAMP1 COX11 MME CNTNAP4 ZBED3 FANCD2 DDB2 RILP ARHGEF10
Column: pbio.1002282.s009.docx-1-Downregulated_genes_in_the_PFC_of

Genes (11): UCN3 GMEB1 NR3C1 NR3C2 CRH FKBP5 CRHR2 CRHR1 ARHGAP35 CRHBP UCN
Column: pbio.1002282.s001.xlsx-Fig_1C-Microarray_Human_PFC
Caption: Asterisk indicates a significant p-value (*p < 0.05, FDR adjusted). For underlying data, see **S1 Data**  Excel file containing raw data for Figures: Figs 1A–1C, 2A–2C, 3E–3J, 4B–4D, 5C, 6B, 6D, 6E, S1A, S1B, S2B, S3, S4B–S4F, S5 and S6 Figs.(XLSX)  Click here for additional data file

Paper: PMC4623974
